Paper: PMC5140783
Gene lists read by software from the paper's tables and supplementary files (Rummagene). Names were converted to human gene symbols, whatever the organism studied; row order is not kept.

Column: onc2016172x3.xls-Supp_Table_4-Unnamed_0
Caption: Click here for additional data file
Genes (70): ABCC12 AHNAK AHNAK2 ANK2 ANK3 ANO7 AOAH AQP7 ARID1A ARID2 ARID4B ATM BRCA1 BRCA2 BRD1 CDKN1A CDKN2A CHD4 CHD6 CREBBP CSMD3 CUX1 DHDH DNAH17 DNAH8 DNMT1 DNMT3A ELF3 EP300 EP400 ERBB2 ERBB3 ERCC2 ESPL1 FAT4 FBXW7 FGFR2 FGFR3 GCN1 HMCN1 HRAS KALRN KDM4D KDM6A KDM6B KMT2A KMT2C KMT2E KRAS LRP2 MS4A14 NCOR1 NF2 PALB2 PIK3CA RB1 RELN RUNX1 SETD2 SIN3A SMARCA4 STAG2 SYNE1 SYNE2 TERT TG TP53 TRAK1 TSC1 USP36

Column: onc2016172x3.xls-Supp_Table_5-Supplemental_Table_5_Variants_reported_in_Earl_et_al_22_manually_confirmed_in_our_NGS_data
Caption: Click here for additional data file
Genes (5): PIK3CA PTEN RB1 RELN TP53
